Gene lists read by software from the paper's tables and supplementary files (Rummagene). Names were converted to human gene symbols, whatever the organism studied; row order is not kept.

Genes (13): NDUFA12, EIF5, EDN1, PRKACB, RPS8, EIF5B, RPS6, RPL23, UCHL5, CDK1, RPS20, SERBP1, RPL29
Column: jib-16-20180080.nxml--Gene_symbol
Caption: connected to multiple genes; thereby influence the functions of each other (Table 3 and **Table 4**)  Gene description of the common genes found in all three pathwaysCDK1EDN1EIF5EIF5BNDUFA12PRKACBRPL23RPL29RPS20RPS6RPS8SERBP1UCHL5

Genes (20): EEF2, EIF5, MAOA, RPL5, RPS6, RPS20, RPL35A, RPS10, CCL20, NCAPD3, SPCS1, CDK6, RPS9, CDK1, RPS29, GDF15, RPS8, IL6, RPL23, HSP90B1
Column: jib-16-20180080-s001.docx-1-Unnamed_0; jib-16-20180080-s001.docx-1-Unnamed_1
Caption: Click here for additional data file

Genes (21): RPS8, RPL35A, RPS9, SET, HSPA13, RPL29, TKT, RPL5, OPRK1, RPS29, RPS10, EGR1, EIF5, EIF5B, RPS6, MNAT1, EDN1, RPL23, EEF2, RPS20, SEC11A
Column: jib-16-20180080-s001.docx-1-Unnamed_2; jib-16-20180080-s001.docx-1-Unnamed_3
Caption: Click here for additional data file

Genes (11): EEF2, EDNRA, HSP90AB1, RPL23, RPS8, RPIA, RPS10, EIF5, AKT3, RPL5, SEC11A
Column: jib-16-20180080-s001.docx-1-Unnamed_4; jib-16-20180080-s001.docx-1-Unnamed_5
Caption: Click here for additional data file

Genes (22): CDK1, TOMM5, EIF5, PRKACB, RPS29, RPL31, PLA2G2A, EEF2, SERBP1, EDN1, HSP90AB1, RPS20, HIF1A, HSPA4, BRK1, RPL29, SEC11A, NDUFA12, RPL35A, SPCS1, BNIP3, SRSF7
Column: jib-16-20180080-s001.docx-1-Unnamed_6; jib-16-20180080-s001.docx-1-Unnamed_7
Caption: Click here for additional data file

Genes (21): RPS6, ACTR3, CALD1, POLR2L, HIF1A, RPL23, RPS29, CHPT1, PRKACB, EIF5, HSP90AB1, HSPA9, NDUFB5, FAU, GNB4, RPS20, YWHAZ, NCOR1, SPCS1, RPL29, RAB11A
Column: jib-16-20180080-s001.docx-1-Unnamed_8; jib-16-20180080-s001.docx-1-Unnamed_9
Caption: Click here for additional data file

Genes (16): RPL31, FAU, CP, RPL5, RPS10, RPS6, EIF5, HIF1A, RPL23, SPCS1, EIF5B, RPS8, EDN1, NT5E, PRKACB, RPS20
Column: jib-16-20180080-s001.docx-1-Unnamed_10; jib-16-20180080-s001.docx-1-Unnamed_11
Caption: Click here for additional data file

Genes (35): RPL29, RPS10, CDK19, RPS9, HIF1A, ST3GAL6, HSPA4, RCOR1, NCOR1, POLR2L, EIF5, HSP90B1, IL6, IL6R, CDH11, PDE3A, FAU, RPL35A, QPRT, IRF6, CDH3, RPL31, SMN2, GPX2, RPS6, RPS20, DHFR, NCAPD3, RPS8, STX2, H2BC12, EGR1, UCHL5, KLK3, C1D
Column: jib-16-20180080-s001.docx-1-Unnamed_12; jib-16-20180080-s001.docx-1-Unnamed_13
Caption: Click here for additional data file

Genes (34): RPL29, DHFR, CEP57, IGFBP3, RPL31, EGR1, SMN1, H2BC5, RPS20, NCOR1, NT5E, RPS8, VAMP8, EIF5, HSPA4, CDH3, HSP90B1, SERBP1, KLK3, ECPAS, B4GALT1, GGT1, RPL23, CDK6, RPS10, MNAT1, IL6, CDH1, EIF5B, RPS6, LRP1, KAT2B, RBMS1, MTR
Column: jib-16-20180080-s001.docx-1-Unnamed_14; jib-16-20180080-s001.docx-1-Unnamed_15
Caption: Click here for additional data file

Genes (33): DDC, RPL5, CDH1, RPS6, ADAM12, HSPA9, SMN1, EIF5B, RPS29, CDH3, CDK1, MTR, KAT2B, LIFR, B4GALT1, IL6, SARNP, HSPA4, NT5E, RPL31, NCOR1, LRP1, EGR1, ECPAS, H2BC5, HSP90B1, IGFBP3, EIF5, HSP90AB1, VAMP8, RPL29, TTC32, RPS10
Column: jib-16-20180080-s001.docx-1-Unnamed_16; jib-16-20180080-s001.docx-1-Unnamed_17
Caption: Click here for additional data file

Paper: PMC6798856
